Gene lists read by software from the paper's tables and supplementary files (Rummagene). Names were converted to human gene symbols, whatever the organism studied; row order is not kept.

Genes (7): C6, C2, C3, C7, C9, C5, C4A
Column: mSystems.00149-20-st001.xlsx-Table_S1_Overview_of_StrainsGen-Unnamed_3; mSystems.00149-20-st003.xlsx-Table_S3_Enrichment_of_SEED_Sub-Unnamed_2
Caption: Reviewer comments

Paper: PMC7300356
